Paper: PMC12150879
Source: Rummagene, which extracts columns of genes from supplementary tables. Genes are given as human symbols even where the study used another organism, and not in the table's order.

Column: jvms-87-5-490.nxml-Table_1-Antibody
Genes (6): OLIG2, CD44, GFAP, WWTR1, PDGFRA, CNP
